Source: Rummagene, which extracts columns of genes from supplementary tables. Genes are given as human symbols even where the study used another organism, and not in the table's order.

Genes (18): RPS15 RPS23 PSMD1 RPS28 RPS19 RPS27 RPS29 FAU RPS25 RPS20 RPS24 RPS17 RPS16 RPS26 RPS5 RPS13 RPS21 RPS18
Column: IBIO_17_2442198.nxml-Table_2-Sample_ID

Paper: PMC11749383
